Paper: PMC9681040
Source: Rummagene, which extracts columns of genes from supplementary tables. Genes are given as human symbols even where the study used another organism, and not in the table's order.

Column: media-3.xlsx-Table_S7-Unnamed_8
Caption: were 317 genes differentially expressed pre-booster and 755 genes differentially expressed post-booster (Fig. S3A–B, **Table S4**)
Genes (831): CD69, CD84, TMEM168, APMAP, PEX7, HELZ2, RGP1, CTLA4, BTG1, TRAPPC10, CPLX2, TMOD1, DDX54, SCUBE2, SYNC, PTP4A2, GPR180, CACNA1A, LPAR3, LTBP2, PMPCB, EPB41L4B, FBXO34, RIPOR2, USP24, CLUL1, SHQ1, RASGEF1B, HIVEP2, NLRC3, PLAAT4, CDKAL1, NSUN4, SPINT1, NFATC1, RPL19, PCBD2, RAD51B, ARHGAP15, DPH5, MAP4, CDK20, ARHGAP18, CX3CR1, HELZ, DHFR, LGALS3BP, PBX4, RNF212B, OASL, ACSL1, LYRM1, USP18, VGLL4, ATP6V1G3, ITIH5, MLLT3, CDC14A, PPP1R10, PTPRN2, ZBTB17, ZNF831, SETD2, EPG5, SPATA13, ZFY, DPM2, C1orf162, RIPK3, RBPJ, PIF1, ZNF629, OPRM1, ATXN7L1, PHF19, CUL4B, KLHL18, SPI1, DNM3, SYNE2, CSGALNACT1, RORA, PDE4B, ZNF627, MORN3, FAM13A, MAP3K10, EGR3, PRKAR2A, PIH1D2, JMJD1C, DNAAF5, CLEC16A, SENP7, TMTC2, ANKRD53, ZNF839, LMO7, ZBTB37, CNOT12, WDR1, GRSF1, CYGB, SPAG1, CDH15, CEACAM21, CITED2, NDFIP2, CREBL2, UPF2, SREBF1, NDNF, IKZF3, FYB1, ASRGL1, RAB8B, PYHIN1, UQCR10, SECISBP2L, SCAF4, ARRB1, WDR36, FLII, XPO6, GNA12, LUZP1, RAPGEF1, NCK2, CSPP1, GATA3, CALCOCO2, HCFC2, HMGCS1, PPP3CC, ATG5, SLC35C1, RAP1A, KIF26A, ARHGAP30, CYB561, FCHO1, ZNF320, ZNF682, NEK7, MVB12A, RAD54L2, PEX26, SLC17A5, CCDC122, ZNF714, BIRC2, RPA1, MYO18A, UMODL1, UTY, TCTA, CAPN1, SPC25, THEMIS, SIRPG, SPINK2, CTNND2, SERTAD1, LCLAT1, CAPN2, RAB17, KLRG2, GNPNAT1, HMSD, ATP9A, MUTYH, TGFBI, NDUFV2, NDUFB1, SLC8A2, RIOK3, ITPR3, KPNA2, XTBD1, MYT1L, EVL, GRB10, SAV1, LSR, AEBP2, PPL, ZCCHC2, BAZ2B, SPECC1L, CAMK4, DIAPH1, IL22RA2, AIFM3, CATIP, SAP30BP, SMPD3, IFNA2, BCAS1, GNAS, STK24, ANKRD18A, SGK1, ANK3, SLC1A2, SINHCAF, ANKRD28, HMGN4, EDAR, CCZ1B, FPR1, PRKD2, ARHGEF6, IRAK3, RETSAT, LZTR1, ODF1, DNAAF3, ADGRG6, GTF2A1, STXBP4, VRK1, ASB9, KCNN3, RPP30, DENND6A, PEX14, PTPRK, GLRX, NAGK, FHAD1, CCNE1, ZNF217, ELMO1, ZNF484, DNAJC16, ATP5MJ, ARHGAP23, SLC9A9, SSH2, STC2, FRYL, PRKCE, PHLPP1, TMEM117, C20orf203, DPYSL4, HSPG2, IFT52, GRID1, TNFSF10, COMMD1, AK5, TMED8, CSF2, GDAP2, PIP4K2A, HVCN1, WIPI2, CPA6, DYNC1LI1, SNRPC, TRMT44, GALM, C12orf76, KIAA0513, UNKL, NTMT1, LY6E, TRAF3IP3, PYCARD, NLGN4Y, IFIT1, HLA-C, SEMA4D, NOC4L, RIPK1, MAPK13, ADD3, CYTIP, TBC1D4, PNMA8B, EFCAB8, TTLL9, TRIM34, SAMD9L, PHC3, ZNF33B, EPPK1, TMCO6, CARMIL1, H1-2, TOB2, MGAT4A, AGPAT3, PRKCD, ITGA4, AACS, NDUFAF6, IL18RAP, MAP1LC3B, ERMN, ANKRD36, TRIM69, PUS10, HDLBP, ANGPTL6, ANKRD44, COPS8, ATG2A, MCF2L2, PRH1, DNASE2, EFHD2, CPEB3, AGK, RELN, SLC38A12, TBCD, AMHR2, KCNAB1, SMPDL3B, TPD52, UBAC2, TDRD12, GOLGA7B, CDYL2, CHRM3, PGAP1, FBRSL1, LYN, SMIM20, IFT74, BLK, MBD2, ATP6V0A1, AHNAK, TREH, XRCC5, LRIG1, OLFM2, AHCY, PIP4K2C, OCM, GIGYF2, MAST4, CRIPT, VMP1, H1-3, FAM131C, RNF6, TIMMDC1, SNRK, PRR5, IKZF1, NEURL1, VPS13D, HMGB3, DEPDC7, PTBP2, AKAP13, GZMA, IL12RB2, CDH23, IQUB, NRP1, SDF2, MANEAL, ANKS6, UPP2, ASXL1, SLC6A17, C14orf132, ATP2A2, PTH, SELENOW, MARF1, CD28, RFK, ZNF609, PITPNB, PSTPIP1, LRP2, ACTB, TMPO, MAML2, CNIH4, ERAP1, MANBA, COX11, BAG3, PNKD, HDAC11, CEMIP2, ANXA2, RBM47, YPEL4, UBA7, ZNF486, RPIA, RBFOX2, GLS, PMEPA1, ACSL5, SUPT20H, HMGXB4, SLC4A8, SPAG9, TTC6, CYFIP2, NOP53, HLA-DPB1, FRMD4A, PABIR3, FBLN5, UQCC2, RCSD1, AGXT, HYI, ZHX2, P2RX1, CCL17, GMPS, SP110, VPS53, ARAP2, CFAP54, TMEM201, CD99, GABRD, TECR, AMPH, STAT1, SERTAD2, SFRP2, SBF2, IFNE, SNX9, RNF111, FGFR3, WARS1, SLC44A1, PHACTR2, MTA3, CMPK2, TMEM109, MRPL4, DLG3, SLFN5, RERG, FASLG, SLC45A4, CALY, PLK1, TCF7L1, RGCC, PARP8, OAS1, HS2ST1, WDFY2, CHRM1, MLKL, H2BC14, HERC6, TMSB4X, ABRACL, ADGRE1, CAST, ZMYM1, CETN2, RERE, H1-10, TRIM41, FKBP5, CFLAR, SPOP, GTF2IRD1, BRMS1L, SCAF8, RASSF2, TIMM29, POLN, COBL, B4GALNT3, UBE3C, PHKB, TNRC6C, F5, PTCH1, RUFY4, CENPH, SPTAN1, RGMA, DDX3Y, NAA16, ATG13, MCF2L, KLF2, OAS2, UFSP2, SPATA31F3, TNFRSF8, NKAP, PDE4C, PSMA1, SLC2A9, LAMA5, SLC35F3, SPRYD4, STARD3NL, RSRP1, MSH6, GRM7, KRT80, AP3B2, BTN3A3, DMXL1, TRPV3, ST6GALNAC3, RAI1, NDUFS5, TBL1Y, SUCLA2, POC1B, IPCEF1, NUB1, PTPN4, ZBTB20, C21orf91, PHF8, ZDHHC7, CNNM3, DERL3, SYTL2, IKBKB, CNOT10, PGM1, ZNF280D, KDM4C, SPATS2L, CAMSAP1, EPHA2, ZNF284, PLB1, VPS37B, SRP14, RUFY3, LZTFL1, DCAF5, MDFIC, PARVB, TNFAIP8, ITPKB, MYO3B, SLC22A23, DMRT1, HECTD4, HACL1, KIAA1549, FOXL1, HERC1, CPPED1, ST6GAL1, CXCR6, HK2, ATP2B4, PRTFDC1, IDH2, VPS33A, RCOR3, PLCL2, CXCR5, SLAMF6, RADX, H3-3B, ALOXE3, PIGC, DNAJC15, ZCCHC4, MTMR12, TCF20, ACACB, DIAPH2, RMI2, PSMA5, PTPN2, ADA, ABTB3, DIPK1A, SLC9A6, TSPAN14, PACSIN1, CCDC66, TRIP4, CRLF2, GBP5, ENPEP, TNRC6B, NIBAN1, IFIT3, DNAH6, MAP2K2, GPR35, CCDC93, FCGRT, TRABD2A, WDR35, LRRC20, NEK1, ZFP90, MYO5A, GPD1L, ITGB5, PIGX, RRAGB, CEBPD, PCGF5, DOCK8, HCN2, MBD5, WDR44, RAP1B, AMBRA1, ZNF596, RARA, BCL11B, RABEP1, PLXNB2, KLHL22, DCBLD1, ASPG, HOMER1, GBA1, ALPL, TASOR, ATG14, FGD2, IFTAP, PTGR1, NOD2, UBD, TAFA2, EFEMP2, GDF10, KRT33A, H4C6, GREM2, TRIM35, IRAG2, FOSL2, KDM5D, CDK17, PLEKHA4, TCF7, SAE1, MYO1G, ZCCHC14, FSIP1, EIF1AY, KRABD3, RALGDS, RTRAF, GPR107, KRT7, PYROXD1, B4GALT5, DCUN1D4, CD82, PLEKHB2, TMCC2, RFPL2, NFKB1, C1QTNF6, STT3B, CXCR4, SYTL1, ANKRD55, CEP70, EXOSC3, CSNK1E, ZNF580, RRP12, HBS1L, TIAM2, NR1I2, ITGA5, IGSF11, CDH4, SKAP1, PDE9A, WDR18, HMGB1, LEF1, SLC16A5, RPRD2, ONECUT1, ABHD2, ARHGAP25, CDCA5, ZPBP, TTLL8, FGD6, RIBC2, MKLN1, TM9SF3, GDF5, KLF12, DDB2, APOO, TBC1D10C, CA5B, TCF7L2, SRGAP3, IL10RA, RUNX2, RPS14, SLC43A1, PARP10, GSR, ABCE1, MTSS1, SLC4A7, PIK3C2B, NBPF14, FRMD4B, UCP2, ZNF200, SNX20, CAMK2G, ZNF592, PEDS1, KDM7A, SOCS7, POMGNT1, CBLB, TRANK1, TRPS1, ZNF738, PDXDC1, STK10, ZNF683, UPK3A, NRGN, PRKCA, ABCG1, RREB1, CTSB, RPF1, HEATR1, MTFR1L, NSUN3, MCFD2, FABP12, ARAP1, RALGPS1, LMTK2, C1D, SNX11, AGBL2, TPCN2, TNFRSF10D, GSTK1, PTPRC, ONECUT3, HLA-F, SLC25A30, SPTSSB, PAK1IP1, RGS6, SYNE1, RPP21, RXRA, CEP120, TBX21, FZD6, BICDL1, LRRFIP1, CHD2, ADD2, BRK1, DNMT1, GRTP1, EFCAB14, SCAI, SERINC5, H2BC5, MAD1L1, HSH2D, EPHB3, COA6, RPS27L, FBXO32, HDAC4, RNF25, MIEN1, MBIP, MYLIP, UBL5, THEMIS2, HERC5, GCAT, TSHZ2, AFAP1, ZFP36L2, FMO4, ANKRD22, TIAM1, FAIM2, FLI1, FZD2, TMEM106A, BST2, OSBPL3, PRKCQ, RNASEH2C, KIF24, AKT3, DUSP7, MORC2, RXRG, ST6GALNAC4, PSMA8, MSRB1, MIP, INPP4B, MEF2A, DOCK2, PDE7B, MGAT5, PSTPIP2, CCR7, CROCC

Column: media-3.xlsx-Table_S7-Unnamed_9
Caption: were 317 genes differentially expressed pre-booster and 755 genes differentially expressed post-booster (Fig. S3A–B, **Table S4**)
Genes (837): P2RX1, ZCCHC4, LSR, APMAP, ERMN, SLC35F3, RXRA, SAP30BP, PDE9A, GDAP2, HEATR1, MARF1, RAB17, PRKCE, SOCS7, ATG14, HMGXB4, HLA-C, UNKL, PGM1, MAP2K2, PRR5, TRIM41, PSMA1, RGCC, CXCR5, WDR44, RGP1, KDM5D, RBPJ, GNA12, ADGRE1, DIPK1A, HLA-F, FOSL2, PTPRC, POC1B, FHAD1, ARAP1, CSF2, ST6GALNAC4, ASB9, SPINK2, WARS1, CFAP54, WDR35, DYNC1LI1, GLS, HS2ST1, SETD2, SCAI, GBP5, EPPK1, NEK1, RAP1B, AK5, RELN, STC2, KLHL22, SELENOW, GSTK1, IKZF1, KDM4C, RPS14, CYB561, SLC44A1, H2BC5, DEPDC7, UQCR10, CD84, ABCG1, PPP3CC, TNFAIP8, CPEB3, DPYSL4, CAST, SPRYD4, MIEN1, BLK, NSUN3, ATXN7L1, UBAC2, HK2, KLRG2, EPHA2, ADD2, DPH5, FAIM2, TPCN2, ZCCHC2, CSNK1E, CPLX2, SRGAP3, PLXNB2, AHCY, SPTSSB, GBA1, PIK3C2B, ZFP90, PDE4C, HYI, MYO5A, PPL, RFPL2, MGAT5, MYO18A, BICDL1, TRABD2A, CA5B, ZNF596, PLAAT4, NBPF14, SYNE1, SPC25, CD82, CAMK2G, ANKS6, FGD2, UQCC2, RABEP1, TCTA, ARHGAP18, GSR, MVB12A, AMBRA1, OAS2, ZFY, SEMA4D, TMED8, UMODL1, ZNF831, SPOP, MAML2, MDFIC, FYB1, ADA, CATIP, LRRC20, RETSAT, PTBP2, RNASEH2C, DPM2, C20orf203, SPATA31F3, YPEL4, EIF1AY, DDX3Y, ARRB1, KLHL18, SNRK, PTPRK, CDH15, THEMIS2, BTG1, PDXDC1, NUB1, KCNN3, GNPNAT1, TIMM29, PHC3, DNMT1, SLC17A5, TBL1Y, PMEPA1, HMGCS1, IFNE, MAD1L1, ZNF484, SIRPG, PTPN2, MRPL4, NEK7, COA6, TOB2, CDYL2, ITIH5, ERAP1, EDAR, ANXA2, IQUB, EFHD2, AMHR2, DDB2, SCUBE2, GRB10, AGBL2, PNMA8B, COBL, MAP3K10, TBCD, IKBKB, IKZF3, SLFN5, RPP21, THEMIS, TTC6, IPCEF1, SLC2A9, MYLIP, CDK20, C1D, FMO4, CENPH, HDAC4, KLF2, TCF20, SFRP2, DCBLD1, ARHGAP30, TECR, NAGK, H4C6, ZDHHC7, KCNAB1, KRT80, SMIM20, RALGPS1, ANKRD36, SYTL2, SLC45A4, ACTB, MCF2L, PARP8, TRIM34, ACSL1, RERE, SGK1, TMEM168, GMPS, USP24, TMOD1, TBC1D4, PIP4K2C, ZNF627, DNM3, HVCN1, ZBTB20, ABTB3, CD28, UPF2, ITPR3, FOXL1, IL10RA, GPR180, CXCR6, SPTAN1, RXRG, DOCK8, SPAG1, RUFY3, RRAGB, CEACAM21, RPRD2, TRPS1, FPR1, GLRX, PEX7, DNAJC16, MAP4, SLC22A23, RALGDS, BAZ2B, FZD2, CDH4, COX11, CCDC93, H1-10, RPL19, ACACB, MARCHF3, FAM131C, HERC5, LRRFIP1, SPI1, PCGF5, HDAC11, FBLN5, PDE7B, ITGB5, SNX9, APOO, KDM7A, IDH2, KIF26A, TNFRSF10D, ATG13, POMGNT1, ATP6V0A1, TRANK1, TRIP4, TNRC6C, IFT74, MTMR12, CSGALNACT1, PIP4K2A, FGD6, CDCA5, ANKRD28, PLEKHB2, LSM8, PYROXD1, GOLGA7B, USP18, MLKL, BST2, NEURL1, RPIA, CCDC66, STARD3NL, MSRB1, ZNF683, RFK, MYO3B, PACSIN1, RARA, EXOSC3, CETN2, RGMA, STK10, FRMD4B, PARP10, PIGX, PTPRN2, VPS33A, SBF2, CD99, GREM2, ZBTB17, HMSD, ZNF200, SAV1, BRMS1L, NDFIP2, SNRPC, LINC02798, DDX54, HMGB3, MBD2, SINHCAF, LEF1, IGSF11, RAD51B, HSPG2, IFTAP, ALPL, RAD54L2, CAMSAP1, DCUN1D4, KIAA0513, ARHGAP23, RGS6, RPF1, DIAPH2, CYGB, AGK, HCFC2, CTLA4, NOD2, RMI2, RASGEF1B, LMO7, BTN3A3, DOCK2, MTA3, ATP2A2, H1-2, DCAF5, PITPNB, COMMD1, RORA, VGLL4, TTLL9, FRYL, TBX21, PHKB, RIPK3, PYHIN1, DNAJC15, KRT7, IRAK3, ALOXE3, PLCL2, WDR18, NSUN4, RBFOX2, TMEM117, COPS8, LMTK2, ITGA4, PMPCB, TMPO, PTGR1, RBM47, PCBD2, C21orf91, AGXT, EGR3, SLC35C1, DNAAF5, AIFM3, INPP4B, PAK1IP1, ADD3, STAT1, SREBF1, SHQ1, ATP6V1G3, NRGN, PIGC, ZNF682, PLEKHA4, RIOK3, VPS37B, PSMA8, ZCCHC14, SLC9A6, HIVEP2, ZNF486, ZBTB37, TMCO6, NLGN4Y, CNIH4, PHACTR2, MBD5, FSIP1, ABHD2, CITED2, NRP1, H3-3B, UBD, PSMA5, CHRM3, MORC2, ATP2B4, PGAP1, C1QTNF6, SERTAD1, EPHB3, SPECC1L, CRIPT, TCF7, OLFM2, MAPK13, H2BC14, HBS1L, CEP120, CAMK4, GRM7, RNF6, SMPD3, MLLT3, SLAMF6, CDC14A, CLUL1, CEP70, IL12RB2, ITGA5, KIAA1549, XTBD1, TIMMDC1, HMGN4, HDLBP, TRIM69, CDK17, ANKRD18A, CEMIP2, WDFY2, MANBA, GCAT, DLG3, ZNF609, CSPP1, ZNF320, AEBP2, RUFY4, SDF2, CALY, WIPI2, TNFSF10, CDH23, CCNE1, MKLN1, RERG, EFCAB14, VPS13D, NKAP, RIPOR2, LY6E, NIBAN1, PEDS1, SKAP1, NR1I2, H1-3, DNAH6, ZNF592, IFNA2, SP110, CREBL2, EPG5, ANKRD44, CPA6, CNOT12, FASLG, OSBPL3, STK24, NDUFAF6, PRKCD, UBL5, RPP30, CPPED1, GDF5, ZNF738, PBX4, SUCLA2, SLC6A17, AGPAT3, XRCC5, CCL17, SENP7, ZNF280D, GIGYF2, SERTAD2, ABCE1, C14orf132, FBXO34, FBXO32, GNAS, PRTFDC1, CTSB, PNKD, MSH6, RPS27L, HELZ, C1orf162, ONECUT3, MYT1L, CHRM1, SLC8A2, CXCR4, RNF25, UPK3A, LGALS3BP, EPB41L4B, SMPDL3B, TGFBI, MBIP, SPATA13, CBLB, C12orf76, TM9SF3, RSRP1, RPA1, TSPAN14, ATP9A, FCHO1, ITPKB, PHF8, ADGRG6, SAMD9L, MAP1LC3B, DMRT1, CAPN2, PTH, SCAF4, GRID1, TMSB4X, ST6GALNAC3, CFLAR, TTLL8, GTF2A1, ASXL1, NDNF, RNF111, HMGB1, ZMYM1, RIPK1, ZNF33B, RAB8B, JMJD1C, ONECUT1, CNOT10, ANGPTL6, PTP4A2, PSTPIP2, TRAPPC10, HOMER1, CMPK2, FRMD4A, KLF12, OASL, RCOR3, STT3B, ZNF217, CALCOCO2, TMCC2, PRKAR2A, PRH1, ZNF629, ANK3, F5, FABP12, IFIT1, NFATC1, NLRC3, SNX20, HSH2D, RRP12, PSTPIP1, AMPH, HECTD4, FAM13A, FCGRT, TDRD12, CRLF2, DNAAF3, ARHGAP25, PABIR3, GDF10, ANKRD53, BAG3, ZNF284, MANEAL, RCSD1, OPRM1, SLC43A1, DENND6A, DIAPH1, DNASE2, GRSF1, NDUFV2, TREH, LYRM1, HERC1, HACL1, DHFR, GABRD, ANKRD22, DUSP7, ENPEP, IL22RA2, TMEM201, PEX26, NDUFB1, ANKRD55, BIRC2, PUS10, OAS1, SUPT20H, AFAP1, PPP1R10, UBE3C, CACNA1A, WDR36, SLC25A30, PLB1, SYNE2, SAE1, ARHGEF6, ABRACL, LCLAT1, RADX, FZD6, AKAP13, SERINC5, CYFIP2, SYTL1, CNNM3, UFSP2, HLA-DPB1, EFEMP2, CHD2, MEF2A, VMP1, CCR7, PTCH1, CCDC122, ZNF714, SEPTIN8, SYNC, SPAG9, CROCC, GZMA, ZFP36L2, SLC16A5, TMEM109, FBRSL1, ARAP2, IFIT3, BCL11B, IRAG2, PRKD2, DMXL1, SLC9A9, TMTC2, TSHZ2, LZTR1, WDR1, ATG5, ST6GAL1, STXBP4, CD69, CLEC16A, PIF1, KRABD3, MORN3, GRTP1, RREB1, RTRAF, MYO1G, LYN, PRKCA, ODF1, SLC4A7, SNX11, POLN, CX3CR1, SCAF8, GALM, AHNAK, B4GALT5, UTY, NCK2, PYCARD, MUTYH, CEBPD, CARMIL1, TRAF3IP3, SPINT1, GPR35, LUZP1, RIBC2, ASPG, LZTFL1, LRP2, FLI1, SEPTIN7, CCZ1B, ARHGAP15, ATP5MJ, ASRGL1, PDE4B, PLK1, PTPN4, CUL4B, GPD1L, NAA16, SPATS2L, AACS, PEX14, TRPV3, AKT3, NFKB1, MCF2L2, RASSF2, PHF19, HERC6, TCF7L2, TIAM1, EFCAB8, NDUFS5, BCAS1, MTSS1, KIF24, SRP14, RAPGEF1, VRK1, CYTIP, ZHX2, NOC4L, UPP2, TIAM2, TRIM35, RAI1, IL18RAP, ATG2A, TNRC6B, ACSL5, LTBP2, FGFR3, KRT33A, TBC1D10C, XPO6, LPAR3, PHLPP1, ZNF839, NTMT1, MARCHF4, SSH2, RUNX2, HCN2, GPR107, UBA7, RNF212B, TAFA2, UCP2, FLII, SLC1A2, KPNA2, MTFR1L, NOP53, IFT52, SLC38A12, FKBP5, MCFD2, GATA3, DERL3, MGAT4A, CDKAL1, ELMO1, RAP1A, CTNND2, PARVB, TNFRSF8, PIH1D2, HELZ2, AP3B2, TASOR, TRMT44, CAPN1, BRK1, SECISBP2L, MAST4, SLC4A8, ZPBP, LRIG1, VPS53, ZNF580, PRKCQ, GTF2IRD1, TPD52, TMEM106A, TCF7L1, LAMA5, B4GALNT3, MIP, OCM, EVL

Column: media-3.xlsx-Table_S7-Unnamed_25
Caption: were 317 genes differentially expressed pre-booster and 755 genes differentially expressed post-booster (Fig. S3A–B, **Table S4**)
Genes (791): TLE1, NUDT4, MAP3K5, IGSF9B, ANK3, ST3GAL1, L3MBTL3, DDIT4, GRK1, HEMGN, MGST2, IRGM, TSPAN5, MIDEAS, LUZP1, LAMC3, PDCD7, NCOA7, MLYCD, ARHGAP18, OR2AG2, C17orf58, ARID5B, DNAJC7, TNIP3, NCAPD2, ZMAT3, REEP2, SLC16A10, CCND2, MAL, ZBTB38, RCBTB2, SPRED2, SYTL2, AHCY, PODXL, GIMAP4, ZC3H13, BFSP1, SLAMF7, PHAX, SLC25A1, YWHAE, SLC7A7, JAKMIP2, OTULINL, VAV3, NUMBL, ELF1, RUNX1, ZKSCAN1, USP22, H4C8, PRKCH, NFATC2, CHRNE, GPER1, CCR7, GSTM1, FAM114A1, GPAM, SCARF2, METTL22, ZNF445, LRRC24, BCL2, RAB11FIP1, CBLB, LCA5, RCAN1, ZFR, WDR1, THADA, PRDM8, DCTD, MYCBP2, SBF1, DOCK6, EXOSC4, SLC27A2, PYCR1, KIAA2013, EPOP, BSCL2, MED24, TOPBP1, TBL1X, UQCC1, EPS15L1, UGCG, SEMA4D, SLC2A11, SPTY2D1, AIM2, EIF2AK1, SLC31A2, CD200, MGAT1, PMF1, AGO2, MCM6, LLGL2, PIGM, RFC1, LARP1B, ZBED3, P2RY14, ERICH1, PRPF40B, ANKRD11, ZNF365, ID2, TSPAN14, HABP4, NBPF26, SNX14, TMEM161A, CCDC88C, ATG16L1, AEN, ROPN1L, MTX1, C5orf24, SERHL2, PTPRN, NSMCE1, ZFP69B, MAP4K3, CHD2, DOCK9, RACK1, CD59, PDGFB, BRD9, ADARB2, PRXL2C, PTMA, PELO, LRRC10B, TMCO4, PLEK, ANKRA2, RRM1, MOB4, ITGAX, EPHB6, CIC, UPF3B, ABCB8, ZFAT, CRTAM, C1orf216, TP53BP2, ARID3B, ZNF556, PAQR5, USP35, AHRR, TMEM258, ECH1, GATAD2A, KIAA1217, TMIGD3, FADS2, H6PD, CRTAP, MAGEF1, SLC25A38, MOB3B, CD109, MRPL1, MAPKAP1, CASP7, PDE4D, BLTP3A, ZYG11A, THEM6, LRRK1, NIPSNAP1, CHRNA6, PRELID3A, NPAS1, NFKBIL1, UPP2, PTGIS, C8orf33, FNBP1, SLC2A3, RNF19B, DNAAF5, PIF1, NT5E, CYTH4, NABP2, GFPT2, NOX3, RASGRP4, NMNAT1, HDHD5, FYN, SERPINB6, PRPSAP2, CDK5RAP1, YPEL2, CCNI, SLC27A1, MAP4K4, IL21, AGGF1, TBC1D22A, PTPRS, UNC119, RGS19, B3GNT9, TTPAL, POU2F2, GPR132, NFIL3, SMARCD3, USP24, ABCA7, CPOX, PIEZO1, MEAK7, HOOK2, TEX35, CELF2, CELSR3, UFM1, UBASH3B, C11orf91, PTEN, EFNA2, RHBDF1, EGR1, BBC3, TSEN54, MIGA2, MYL12A, PRSS2, LSG1, PTGFRN, CKAP5, EPC2, SNED1, FYCO1, SMIM1, NOTUM, RXRB, PARP1, SERINC5, TNFRSF10B, ISG20, ITGB7, STK3, SMARCE1, GRAMD1A, REXO2, GLCE, MAST2, ENTPD1, CHST11, PIP5K1A, SPMAP2, CD6, SLC29A3, ATP1A1, DCAF12, DHRS11, TCP10L, CAPN2, NCALD, CDADC1, LCN15, TNFAIP8, CTLA4, GRAP2, LOXL1, RHEBL1, RGS8, IRX5, KRT23, PPP2R5C, SMNDC1, RPL4, SHROOM2, SH2B1, ZNF236, CHTOP, FXN, C1orf105, FAM222B, HEXB, BLTP2, TTC39C, AP3S2, NINJ2, CAMK2D, DUSP4, ERICH6, GRIN1, FAM43A, CERS2, MPL, TTBK1, IQGAP1, DBNDD1, AMBRA1, CLEC16A, PRAG1, ELAPOR2, GNA15, FURIN, HES2, PDCL, CHP1, ATP10A, POLM, ACTN4, LDLRAD4, ZFR2, SLC38A3, TRIM17, BCL2L14, LAMP3, IL4I1, ADARB1, EDARADD, TBL1XR1, ZSWIM5, FOXC2, MYO9B, RDX, ACIN1, UBLCP1, RPAP2, FKBP5, AK3, SPATA4, ST6GAL1, DRC8, BEGAIN, WASF2, ZPLD1, GNG2, TEX44, BCAN, BUD13, CDKL4, PIP4K2A, LRRC8E, LRBA, PPP1R16B, GEMIN4, D2HGDH, ELN, ETFA, LRRC28, BLOC1S2, CDK6, LPCAT1, COXFA4L2, ITM2B, TRIM2, LY75-CD302, SMKR1, CD247, AIP, TMEM92, SMAD7, RIN3, NIBAN1, SLCO2B1, INPP5E, BSN, ETV6, PLB1, NME7, KIFBP, PAM, FHIT, CSGALNACT1, STOML1, PRR5L, CST5, SMAD3, NEK6, ECE2, NSUN4, ZG16B, EFHB, SRRM3, GEMIN7, KDM5B, RHOF, AMER1, SH3BP5, JAK2, CXCR4, RASGRF2, ACTR8, RUFY3, PIP5K1C, UBR2, KAT6A, ERLEC1, P2RY8, CSF2, SPIN2B, H2AC12, MEAF6, UST, KCNH3, SETD7, DDX47, GDF5, ABTB2, WDR45, HADH, DAPK2, PRKCB, WAS, JAKMIP1, C2orf92, RSRP1, FOXN3, KLHL25, USPL1, GPA33, STAC2, CA5A, UNC45B, TNFRSF1B, BHLHE40, ZNF19, INTS3, RBMS1, SYTL3, DOC2A, MDH1, CLEC11A, TNFSF12, NDFIP2, HIVEP2, CLIC5, TIMM22, TMEM123, USP53, ADAP1, ZNF512, FARS2, NGLY1, FOXP1, ARHGEF17, GNG12, FAM117A, LAPTM5, IL40, IL13, IL22, PRR12, ZNF621, STIM1, PTPRC, P2RX4, BMF, TMPRSS6, ARMC12, BCL9, TMEM131L, ANKRD46, TTLL3, AVL9, ARHGAP15, ARL6IP5, RPTOR, RAD50, GEM, PGS1, ZNF546, LPAR6, PREX1, PSTPIP1, KLF6, ZNF620, SLC43A3, FGFR1, ZFP36L2, HSBP1, LCP1, WIPF1, ACAA2, ADCY10, CNDP2, GCM1, MAML3, SNIP1, FAAP20, CARS1, ITGA5, RAPGEF1, ETS1, PIK3C2B, COA1, CD22, RHOH, ARHGAP9, RFX1, TNFAIP3, DNMT3A, ANXA11, LEKR1, SIK3, FRMD4B, PORCN, MARK4, IRF4, IKZF2, NIFK, FANCL, EXT1, CLEC3B, GFPT1, RAD51C, STAT4, NXT2, IL6, CCDC150, GPR75-ASB3, HNRNPL, SUSD6, ZNF343, TNFSF8, SRPK1, SLC26A11, CDH23, SETD9, NYAP1, KAT2B, SPTBN1, CDC42EP3, GLB1, ARID3A, PPCDC, TMSB4X, SPDL1, CDK20, WWC3, PARP6, ZC3H12D, SLC50A1, STAMBPL1, ATP1B1, FLNA, VRK2, CCDC57, RCN3, SNX20, EPS8L2, S100Z, NAA60, RNLS, IL12RB1, CCN6, ASAP1, IL2RA, RASA3, AKAP13, ALG13, BACH1, LRP6, MAPK1, TRAK1, DVL2, TRIM36, PRDM11, TMED4, TMEM101, UROD, ZNF212, MTSS1, MSI2, TGFBR2, ZNF879, EVPL, ATXN1, SH3TC1, ARL17B, NRSN2, DOT1L, ZNF627, PRSS51, ZHX2, PACSIN2, DUSP16, CDC42SE2, CD28, JARID2, EVA1C, TOX, IL10RB, R3HDM4, HIVEP3, POFUT1, PPFIA3, CCND3, KCTD7, ZNF749, ARID1B, PARL, RYR1, ECE1, RORA, BCAS4, CYFIP2, MED15, PJA1, RABGGTA, ZNF496, IKZF4, PHYHIP, ABCC1, IQSEC1, TNFSF9, CRYGS, ZNF292, ZDHHC14, FRMD6, FBLN5, FYB1, MB21D2, CAST, TAF7, SCUBE1, DMBX1, RASGRP1, CAB39, SLC19A2, CCDC7, LIMD1, RNF19A, DYRK4, SUMO1, ZBTB32, MR1, DUSP10, TBC1D1, PLEKHO1, CDKAL1, ANK1, FAM171A2, DNAI7, AMN1, LEMD3, MTHFD1L, TANC2, FLOT1, AIRIM, MCOLN3, TIAM2, FARP1, PFKP, JDP2, ESR1, POLE3, SLC27A5, STMN3, MAP2K3, ZSCAN30, SERPINE2, DLGAP1, SLC16A3, AUTS2, ARCN1, NAB2, TFF2, TNFSF15, EMB, XPA, MICAL1, ST7, ENOSF1, LAMA2, ABCB6, UBAC2, GDPD5, CTU1, ASMT, KIF1B, ATM, VSTM2B, BNIP3L, NDUFB5, HIPK2, ADD3, WWOX, RBCK1, SHQ1, SIDT1, NCOA2, CA2, GNA12, PAXIP1, TWF2, PHF20, BACH2, R3HCC1L, TPRG1L, AMZ2, LBX2, CHST12, NKG7, B4GALT1, INPP5A, WNK1, RCCD1, STK24, TNKS2, VAMP1, AQP10, NDOR1, TBC1D24, HHLA2, MYO18A, ISYNA1, CPM, GPR148, UEVLD, PCYOX1, SETD2, LIMD2, RGS12, SCAMP4, WDR18, ZNF607, KCNAB2, RPS3, ECSIT, SVIL, FOSL2, TG, IL2RB, CCL20, BLM, CLIP4, SENP7, CLEC17A, CREB3L4, HROB, PSMD6, PSMB7, NF2, ADAMTS10, TESPA1, MAP6D1, CD96, SMARCA5, MCM9, IL16, ZDHHC19, CGRRF1, E2F5, ZBTB7B, UBE2K, CUBN, PUS7, DUSP5, CASP8, IDH3A, DIP2B, ZNF614, ADAD2, IRF6, IL6R, PTK2B, ADGRB1, TGFB1, OPRM1, STK17B, NSMCE2, STAG3, RNF166, ANXA5, G6PC3, ASAP3, ZNF594, DNAH8, IL4R, GPR68, APOBEC3G

Column: media-3.xlsx-Table_S7-Unnamed_26
Caption: were 317 genes differentially expressed pre-booster and 755 genes differentially expressed post-booster (Fig. S3A–B, **Table S4**)
Genes (793): NCOA2, EPS15L1, SPTY2D1, PDE4D, BNIP3L, SNIP1, FAAP20, ASAP1, BMF, EPHB6, STK3, LRRC10B, PORCN, PSMD6, RCN3, SERPINB6, FOSL2, DVL2, LBX2, ISYNA1, PRELID3A, TRIM36, CD109, SH3TC1, GSTM1, GEMIN4, NXT2, TTPAL, SLC29A3, CD96, TRAK1, NFIL3, ARID3B, GNA12, CKAP5, CDH23, HHLA2, ERLEC1, FAM43A, FAM117A, CHD2, SLC31A2, FBLN5, TNFRSF10B, ZFR2, NPAS1, UROD, AHCY, RAD50, DOT1L, PARP1, ABCC1, RACK1, TNFRSF1B, TSPAN14, TBL1XR1, ZFAT, SHQ1, MEAF6, SLC16A10, PLB1, UFM1, SEMA4D, ACTR8, MTX1, MAST2, SIDT1, C5orf24, B4GALT1, TRIM2, TMEM161A, CHP1, CST5, VRK2, PIGM, TTC39C, ST7, NIFK, PREX1, NEK6, CRYGS, STMN3, DIP2B, NT5E, TNFAIP8, ZBTB32, MB21D2, LPCAT1, IL2RB, LIMD1, ZDHHC19, DCTD, SPTBN1, ATP1A1, BLOC1S2, FADS2, CARS1, DNAH8, ZC3H12D, ZNF496, SLC7A7, ZG16B, FLNA, HIVEP2, FRMD4B, BCAN, TNFSF8, GPR132, SNED1, SNX20, CD200, NIPSNAP1, RUNX1, E2F5, AHRR, C1orf105, IRF6, LRP6, AUTS2, ARCN1, PRDM8, RIN3, CCND3, NOTUM, SRPK1, MPL, CHRNE, BSCL2, FARS2, PFKP, ECSIT, TIAM2, SMARCE1, SHROOM2, RFC1, SMAD3, PHYHIP, ARHGAP18, NCOA7, PCYOX1, FGFR1, EMB, SOS1, CAST, ZNF445, CCDC88C, P2RY14, WAS, ZC3H13, MOB4, CBLB, DAPK2, NYAP1, TOX, PJA1, ITGA5, SNX14, ADGRB1, RUFY3, NSMCE2, TRIM17, MIGA2, CLEC11A, PTPRS, DNMT3A, UGCG, GPA33, EPC2, JDP2, ZDHHC14, FARP1, MAP4K4, IL21, IL10RB, TLE1, SCAMP4, CCDC150, PRKCB, RASGRP4, CDC42EP3, FAM171A2, SBF1, NRSN2, SERINC5, LPAR6, MSI2, KIFBP, TSPAN5, INPP5A, SETD9, IKZF2, ADARB2, BACH1, CHRNA6, KCNH3, EXOSC4, C8orf33, NOX3, BFSP1, PRSS51, TMEM101, ABTB2, TNKS2, SVIL, GDPD5, CLEC3B, COXFA4L2, FNBP1, TNFSF12, TTBK1, CA2, ADAD2, SYTL2, SMARCA5, UBAC2, TAF7, RPTOR, BCL2, TBL1X, STK17B, KRT23, ROPN1L, RYR1, C2orf92, PACSIN2, CD6, FANCL, ANXA5, UNC119, ZNF879, BCL2L14, EFNA2, WDR18, PPFIA3, SLC27A5, DHRS11, TNFSF15, LRRK1, IL4R, GRK1, SPMAP2, SLC50A1, TBC1D22A, EPOP, CYFIP2, UBASH3B, R3HDM4, MED15, HEXB, NFATC2, FRMD6, TTLL3, TBC1D24, ACAA2, STIM1, CCN6, C1orf216, TMEM258, USP24, ENTPD1, KCTD7, IL6, STAT4, IL22, CDKAL1, RPAP2, SMAD7, BCL9, CDKL4, ZNF614, OPRM1, SYTL3, BBC3, ERICH6, IDH3A, D2HGDH, KLHL25, AQP10, SLC27A1, ZNF621, RORA, PIK3C2B, UQCC1, ZBTB38, NABP2, REXO2, ARL10, BLTP2, ZBTB7B, GRIN1, STAMBPL1, RHOH, ARMC12, POLE3, H4C8, FLOT1, USPL1, MRPL1, TMIGD3, THADA, PTGFRN, ABCB6, MAP6D1, UPF3B, REEP2, SLC16A3, SLC2A11, MTSS1, LRRC24, CHST11, DUSP4, RCAN1, AMN1, MAML3, HES2, DRC8, WNK1, CASP8, MR1, PTEN, ARHGAP9, ZNF512, ZSCAN30, MIDEAS, CXCR4, ADD3, ATP10A, SETD2, TIMM22, PRXL2C, ECH1, RBCK1, CAB39, HEMGN, GNG2, ZBED3, SLAMF7, BLM, ECE2, UBLCP1, BHLHE40, PHAX, LARP1B, RASA3, TMSB4X, WDR1, GCM1, ATM, ZSWIM5, HIPK2, SMNDC1, RHEBL1, GRAP2, KIAA2013, MICAL1, RAPGEF1, ANKRD46, CSGALNACT1, YWHAE, DOC2A, PDCL, CD247, WIPF1, NINJ2, PIP5K1A, FYB1, LEMD3, SUMO1, RPL4, MYO9B, SLC25A1, GEM, HSBP1, PAQR5, TCP10L, LAMA2, ETV6, CLEC17A, DDX47, ZFP36L2, STAG3, PLEKHO1, MED24, SLC43A3, IL13, STAC2, ETS1, INPP5E, INTS3, DUSP16, CTU1, GRAMD1A, SMARCD3, ZNF556, MAGEF1, NUMBL, PSMB7, PRSS2, YPEL2, MTHFD1L, ASMT, GNA15, CTLA4, PARL, TPRG1L, SPATA4, KDM5B, IL6R, TMPRSS6, GPAM, UNC45B, PDCD7, IRX5, FURIN, ELAPOR2, PRR12, RNF19A, ZMAT3, CSF2, SH2B1, PTK2B, CAPN2, ARL6IP5, B3GNT9, ATP1B1, LCN15, BRD9, TEX44, FOXP1, GPR68, SH3BP5, CNDP2, NF2, CCDC7, MAL, G6PC3, DLGAP1, KCNAB2, HADH, EFHB, CHST12, TANC2, ABCA7, RCBTB2, CDC42SE2, ACIN1, PRKCH, NAB2, BLTP3A, RASGRF2, LAMC3, DDIT4, MYL12A, MLYCD, RNF19B, IL2RA, ZKSCAN1, PRAG1, CYTH4, SPIN2B, SIK3, GPR148, CCNI, CERS2, UBE2K, FHIT, CRTAP, ARHGAP15, COA1, LUZP1, CLIC5, EIF2AK1, SLC38A3, ZYG11A, ARL17B, MCM9, PUS7, RFX1, ANK3, POU2F2, HOOK2, LRRC8E, SMKR1, AIP, ZFR, IQGAP1, ZFP69B, GIMAP4, RNLS, BCAS4, TMED4, EPS8L2, CCR7, MYO18A, CIC, CUBN, ST6GAL1, LOXL1, RHBDF1, AIRIM, NUDT4, GLCE, CELF2, DNAAF5, NMNAT1, IQSEC1, EGR1, DMBX1, AVL9, ST3GAL1, LIMD2, NCALD, IKZF4, ECE1, APOBEC3G, HROB, PRPF40B, USP35, ZNF546, TGFB1, MCM6, TNFSF9, ASAP3, TESPA1, TG, UEVLD, MYCBP2, JAK2, ACTN4, CCDC57, MAPKAP1, ZNF594, FYN, PPP2R5C, MCOLN3, P2RX4, DOCK6, CREB3L4, AIM2, LRRC28, BSN, KLF6, ETFA, KIF1B, MDH1, MAP2K3, TEX48, ADAP1, UPP2, PPCDC, LY75-CD302, WWC3, ZNF365, DYRK4, CRTAM, TP53BP2, SERHL2, CASP7, OTULINL, GEMIN7, TEX35, METTL22, PSTPIP1, TGFBR2, NKG7, UST, DNAI7, PHF20, MGST2, PIP4K2A, CPOX, NDFIP2, ZNF236, ZNF212, TOPBP1, OR2AG2, RGS12, PIEZO1, PYCR1, PODXL, NAA60, IGSF9B, MAP3K5, TBC1D1, LCA5, LAMP3, FXN, NGLY1, ID2, IL40, ZNF749, RGS8, ZHX2, AK3, HABP4, BACH2, ZNF627, FOXN3, TWF2, ZPLD1, DCAF12, HNRNPL, MAP4K3, PIF1, NDUFB5, PARP6, LSG1, SUSD6, ANKRA2, NDOR1, SLCO2B1, DUSP10, VSTM2B, KAT2B, RAD51C, RNF166, TMEM131L, FYCO1, FOXC2, JARID2, AEN, TSEN54, VAV3, EDARADD, HIVEP3, DBNDD1, CLIP4, AGO2, PAM, NME7, FAM114A1, BEGAIN, TMEM92, IL4I1, RDX, GDF5, PMF1, ANXA11, NSUN4, IL12RB1, MGAT1, CCL20, GLB1, SENP7, CDK20, CD28, PPP1R16B, IRF4, LEKR1, NCAPD2, ZNF343, CGRRF1, ARID3A, CHTOP, LAPTM5, RRM1, PIP5K1C, AMZ2, CAMK2D, MAPK1, AMBRA1, GFPT2, CD22, SMIM1, CD59, L3MBTL3, P2RY8, XPA, CDK5RAP1, ADAMTS10, ZNF292, IL16, EXT1, RPS3, NSMCE1, PRR5L, GATAD2A, ARID1B, ALG13, FKBP5, CA5A, SCUBE1, THEM6, ADCY10, PGS1, EVA1C, RCCD1, WASF2, SPRED2, LLGL2, PDGFB, ITGAX, H2AC12, VAMP1, ZNF620, ITGB7, EVPL, ISG20, POFUT1, ANKRD11, ARHGEF17, ATG16L1, ANK1, NFKBIL1, CPM, LCP1, POLM, STOML1, SLC25A38, ZNF19, C17orf58, GNG12, TNIP3, LRBA, DNAJC7, SPDL1, USP22, ESR1, RGS19, PELO, S100Z, SERPINE2, JAKMIP1, AKAP13, TMCO4, SRRM3, SCARF2, ENOSF1, CELSR3, PRPSAP2, GPER1, PTGIS, KIAA1217, ELN, ADARB1, NIBAN1, UBR2, ELF1, SETD7, RBMS1, MOB3B, SLC27A2, WWOX, GFPT1, RASGRP1, PLEK, CLEC16A, SLC2A3, RHOF, AGGF1, PRDM11, ZNF607, LDLRAD4, PAXIP1, ITM2B, CDADC1, TMEM123, KAT6A, TNFAIP3, AP3S2, ARID5B, DOCK9, NBPF26, TFF2, AMER1, RABGGTA, MARK4, ATXN1, BUD13, CCND2, CDK6, STK24, FAM222B, ERICH1, HDHD5, RXRB, PTMA, RAB11FIP1, JAKMIP2, DUSP5, C11orf91, PTPRC, IRGM, SLC26A11, R3HCC1L, H6PD, SLC19A2, ABCB8, WDR45, PTPRN, USP53, MEAK7, RSRP1
